Paper: PMC3488111
Source: Rummagene, which extracts columns of genes from supplementary tables. Genes are given as human symbols even where the study used another organism, and not in the table's order.

Column: v1.xml-Table_4-Unnamed_0; v1.xml-Table_5-Kinase
Genes (13): KIT, ABL1, LCK, FYN, STK16, CDK5, PIM1, EGFR, CDK2, CSK, SYK, SRC, MAPK8
